Source: Rummagene, which extracts columns of genes from supplementary tables. Genes are given as human symbols even where the study used another organism, and not in the table's order.

Genes (16): OSBPL2, SUCLG2, ADAMTS6, FBXO11, CHMP6, KANSL1, GABPB1, TBC1D31, PI4KB, HACE1, AOPEP, UTRN, IFNGR2, AFMID, GCN1, FAM53B
Column: JCMM-23-5532.nxml--Gene_symbol
Caption: < 0.05 passing MA plots and heat map (Figure 1), in which the top **2**  Top 10 dysregulated mRNAs in CSE‐induced stressKIF23TPRA1FAM13AZNF469PER3IST1ELL3ARHGEF28ATP6V1HTNS2CAPN1DYSFCCNA2HNRNPUL1TMBIM6RRBP1POLA1DIAPH3LGALS3BPHIPK1

Genes (20): DYSF, KIF23, DIAPH3, ZNF469, HIPK1, TNS2, CCNA2, TMBIM6, ARHGEF28, ELL3, CAPN1, LGALS3BP, PER3, IST1, HNRNPUL1, ATP6V1H, TPRA1, FAM13A, RRBP1, POLA1
Column: JCMM-23-5532.nxml--Gene_name

Paper: PMC6653042
